Paper: PMC7644637
Source: Rummagene, which extracts columns of genes from supplementary tables. Genes are given as human symbols even where the study used another organism, and not in the table's order.

Column: 41598_2020_76166_MOESM1_ESM.xlsx-Supplementary_table_3-Gene_name
Caption: and 2697 markers on chromosome X. The marker counts and statistics per chromosome (Table **S1**)  Supplementary Information
Genes (13): SSH2, NELFCD, NSRP1, GNAS, GREB1, UNC5D, SFRP1, EFCAB5, CTSZ, ANK1, GPAT4, GINS4, ZMAT4

Column: 41598_2020_76166_MOESM1_ESM.xlsx-Supplementary_table_4-Gene_name
Caption: and 2697 markers on chromosome X. The marker counts and statistics per chromosome (Table **S1**)  Supplementary Information
Genes (37): TMEM135, ADAM18, NKX3-1, PEBP4, STC1, ENTPD4, GABRG3, PSD3, KDM4D, INTS9, RHOBTB2, GRM5, TENM4, ADAM9, KDM4B, LOXL2, APBA2, SYTL2, BARX2, TACC1, MYO7A, FLI1, LPL, GLB1L2, ETS1, DLG2, NTM, NARS2, TYR, SLC25A37, NOX4, NIPA1, KAT6A, ADAM32, SESN3, PTPRD, R3HCC1

Column: 41598_2020_Article_76166.nxml--Variant_id
Caption: The second highest associated haplotype spanned the interval chrB1:48,056,0**2**  Coding variants matching FDM-risk haplotypes across GWAS loci on chromosomes A3 and B1 and variants segregating in cases across both ROH on B1–NELFCDNESP55LOXL2PEBP4ANK1UNC5D
Genes (5): UNC5D, LOXL2, ANK1, PEBP4, NELFCD
